Source: Rummagene, which extracts columns of genes from supplementary tables. Genes are given as human symbols even where the study used another organism, and not in the table's order.

Genes (133): JDP2, KAT7, USP15, CFTR, AP1S2, LLGL1, PHC3, CFH, VCF2, RASD2, PTPRU, OLFML3, NECTIN2, SLC18A2, BUB1B, MTMR11, USP33, SPAG8, ZXDC, FAM8A1, PPIL4, CAPN7, GID4, CASP7, DAZAP1, KCNK10, CHD8, ASAP2, SLC22A3, RWDD3, C6, FBXW7, PIK3R1, OGDH, MAN2A1, IFNG, TNKS, DOP1B, TPCN1, RBM10, CBX3, PDE7B, PHF5A, DNAJC1, DDX47, MLIP, SLC12A6, ECE1, CPNE8, PLEKHG1, IRF6, CDC45, COL4A1, FGB, ODAM, NSUN4, THRAP3, TRIP4, NLRP1, AIP, INPP4B, ITGBL1, CFAP44, ZFYVE26, CHD2, SENP2, MAP2K4, PROM1, LRRK2, FBXO3, NFKBIZ, DCBLD2, SEL1L, NAA25, SPTBN2, CCDC163, U2SURP, DARS2, PARG, SIPA1L2, ZNF7, CADPS2, GRAMD1C, TBC1D32, CEACAM19, FMR1, ARG2, ATP6V0D2, CORO2A, RIPOR2, SEC16B, MCTP1, ASB6, TLE2, TNR, SLC37A3, ITPR1, MTMR12, ARHGAP26, VCAM1, ITGB4, EPC2, CACNA2D1, VPS9D1, CDC40, GLTP, ACAA1, ALPL, ERO1B, DMTF1, RNF213, P2RX1, NBAS, AJUBA, PSIP1, CLDN10, WWC1, LRCH1, PLXNB1, GUCY2C, TRDMT1, CHMP4A, TRAM1, HNRNPC, FLNC, TP53, TOP1, SAFB, SRRM1, FCMR, CSNK1G1, ABHD12, TIMM44
Column: ncomms4830-s14.xls-S13_-_Aberrant_splice_junctions-Unnamed_2
Caption: Supplementary Data 13Aberrant splice junctions associated with splice site mutations

Genes (19): TRAPPC9, YPEL1, SLC39A11, FDFT1, YWHAE, HPS4, NFE2L3, CREBBP, PIK3C2G, DHCR24, PPM1D, CAPN8, AGO2, EGFR, COBLL1, CASP8, LRP6, RB1, HNRNPR
Column: ncomms4830-s16.xls-S15_-_Validated_fusions-Unnamed_2
Caption: Supplementary Data 15Validated fusion transcripts

Genes (20): ITM2B, PINX1, CRK, TMEM59, NIPSNAP2, EWSR1, AGO2, DUSP10, VCF1, TRAPPC9, BLOC1S1, DUSP1, PLEKHA5, CFLAR, BCAS3, STK31, ASAP3, MAPK1, GRB14, DUSP16
Column: ncomms4830-s16.xls-S15_-_Validated_fusions-Unnamed_3
Caption: Supplementary Data 15Validated fusion transcripts

Genes (25): ABCC9, TSPAN2, FBXO43, IGFN1, TFAP2B, ANO6, NFKBIL1, ERBB4, PALM2AKAP2, VWA8, TP53, PIK3CA, MTA3, POF1B, ERBB2, HEATR3, LRRC18, SPINT2, GORASP1, TP73, RACGAP1, TMEM51, NUDT9, KCNA1, NR1H2
Column: ncomms4830-s8.xls-S7-Hotspot_mutations-Supplementary_Data_7_Hotspot_mutations
Caption: Supplementary Data 7Hotspot mutations

Genes (1647): WBP1, OR2AE1, DNAJC10, GPALPP1, KLHL41, ZNF107, NAT16, SEMA5B, PARP15, PGLYRP3, SIK3, MEOX2, ROCK1, KRTAP5-4, RASAL2, AQP12B, ZFHX4, HOXB3, CEACAM4, ADGRG2, LAT2, CRLF3, PRICKLE4, KRT74, ULK4, CWF19L2, GRIA4, ARID1B, F8, TLE1, SPATC1, ANGPTL5, RGS9BP, CEP95, ZNF302, TRIM37, COL23A1, SOX11, ZNF865, PCSK9, HOXA11, EXOSC8, NLGN2, MAB21L1, TCHH, IPMK, XIRP2, RNF43, SRPRA, COPZ2, C2CD3, MANEAL, DNER, ATP5IF1, DYDC1, GNAT2, TRPM8, RING1, GFRAL, DGCR6, AKT1S1, DNA2, LCP2, TRAPPC10, GCC2, SORBS2, TFDP2, RASA1, IBTK, SLC16A10, RNASEH2B, ATP2B2, PCDHGB1, BRI3BP, SMPD1, PPP2R5A, PCDH15, GIGYF2, KRT1, FILIP1L, GATAD2A, RRAD, CELSR3, OR2T35, TRIM64B, GBE1, SNRNP35, DENND4B, MYLK, ZBTB20, GEN1, UBXN11, VPS13B, ZIM2, URI1, NIN, POU2F2, BNC1, SIRT1, MAGEF1, MAPK8IP1, ATXN2L, CFAP47, ABCC4, MINDY4, GRM1, TARBP2, TP53BP1, G6PC3, RBMX, GPR20, REDIC1, DHRS4L2, HMCES, SGMS2, FGFBP1, FGF7, KCNMA1, IFT74, MEF2A, CUL5, CST8, NAGPA, PLAG1, THOC1, EIF2B3, OR6C75, ZNF813, YBX3, TLN1, ARHGAP4, AHCYL1, HNRNPA2B1, HDGFL1, TMEM266, LUZP1, RASAL3, TCF20, FHOD1, SENP6, HOXD11, NRDC, VCAN, PFKP, RP1L1, AXIN1, GET3, NEFH, TACC2, JARID2, LOC102724197, JAK1, TASOR, NEB, JHY, NCOA3, DENND1C, FERMT2, MN1, SLC35E1, CD93, CALR3, CLCN2, AGT, ZMIZ2, TAS2R43, CPS1, SNX18, SRPK1, KLHDC4, MEI1, TBX6, ALX4, NEIL3, CFAP299, PCDH10, UGT1A8, CD36, CPNE1, GTF3C1, ZIC2, MAP2, MYO6, SLF2, MTMR10, STPG2, CSMD3, RABL2B, HOXD12, CFHR2, DDX60, NFATC1, ABCF1, TOX4, FBXO41, ZBTB33, FAM110A, USP34, DMRTB1, ZNF609, CHODL, LIN54, CAMTA2, ATG5, SF3B2, AKAP3, LAD1, HS3ST3B1, TAGLN, RPL22, MYO1A, TNS2, COL13A1, RGL1, LARP7, MKI67, UBE2T, MPHOSPH8, NEK9, IRS4, ZNF644, FAT4, COLEC12, TFAP2B, C3orf38, CUL1, SYNE1, NR2C2, RIN3, LENG9, CPXM2, AAMP, ADCY9, PLEKHN1, ZFP28, NUMBL, ASIC3, JAKMIP3, FRS3, PRPF38B, ARHGAP29, ARHGEF12, CDH26, ANKRD11, WDR70, BAX, SCN11A, NOTCH2, FRA10AC1, NSL1, PDE1B, PTCD2, PTPDC1, GOT1L1, CTBP2, PRDM2, SLC26A1, MIPOL1, WNK2, UFSP2, DLX6, FAN1, UBA2, ESX1, MIS18BP1, RAB11FIP5, KRTAP5-1, ZBTB1, DGKA, MT4, LHX1, BPIFC, CYLC1, LARGE2, FASN, PROM2, ZSWIM2, ZFR2, GLDC, SUPT5H, QRICH2, CASP5, CDC7, C19orf33, LRRTM3, KCTD19, SPEG, CCDC66, CCDC28A, NYNRIN, CHD3, CLTCL1, PRORP, TBC1D23, WDR93, RTTN, ADD3, BOD1L1, MEP1B, VCX2, RUSC2, MAGEB16, KCNH8, HSD11B1, RAI1, CEP290, PPP4R2, TTLL3, TMEM126B, DLAT, PIK3R3, TRIM59, RBM26, TMC1, UBN1, PODXL, FBXO34, TMCO2, RUSC1, UNC79, ENO3, USP42, IGSF3, OR2T12, UBN2, EP400, FOXI2, CDKL3, ADAMTSL1, KCNJ15, POU3F3, SSB, GPRC5C, ARHGAP42, PLEKHG2, FRRS1, SBNO1, ZSCAN12, ACTN4, TAS1R3, TICAM1, CAPN11, C3orf70, SLC35F5, TTC3, TCEA1, KRTAP5-5, FCSK, SEC63, NMUR1, MTCL1, MET, VCX, RPL9, ZNF461, OR5I1, MCM10, WIZ, FBXO46, MAPRE3, ADAT3, CHRM3, STAT5B, C1orf35, ZNF711, KRT3, RUNX2, CCDC3, EFNB3, PURA, CDC27, PRG4, EPHX4, VCF1, PPP1R26, ELAVL3, CD3G, LIN7C, CCS, GPR179, MANEA, SLC16A6, TECPR1, QKI, TSPYL1, MPDZ, EGLN1, FAM120B, CCDC73, POU4F2, SLC16A9, ZIM3, KIF26A, CALHM3, DNAH6, MMP3, OR4P4, ZNF276, TSKS, BMP6, TM9SF3, KDF1, ASTE1, CCNT1, PTCH1, DSC2, TNXB, KLRC4, ARID4B, DND1, PTK2B, CFI, OR6K2, EMILIN1, DHX37, AGO3, CYLD, MYEOV, WDR7, PAX6, MAP3K9, STAB1, RAB11FIP3, SACK1E, MBD6, ARID1A, FHIT, INO80E, CACNG6, DENND4C, RANBP9, DVL2, UBE2Z, HOMEZ, SEC16A, AKAP6, PIGB, SF3A2, SOX8, PRSS16, CDS1, MAP9, IRF2BP2, BEND5, XBP1, CA9, ANKS3, WHR1, ERRFI1, AKAP9, PPIG, B4GALNT1, RERE, LIAT1, PRKD1, ZFHX3, REV1, CRIM1, ZFYVE16, ZNF658, HJV, RRP36, DAXX, ERICH6, RABL2A, TESMIN, PSAT1, OR8I2, MSH6, DRC11, PRR21, APAF1, TMEM79, FRMD4A, ZNF98, MARCHF6, NCOR2, LOXL3, SLC12A4, HOXA3, TCF25, NUCLEOLIN, CSTF2T, TBX4, CACNA1A, CRB1, CC2D1B, EIF5B, UBE2E3, RNFT2, NRG1, SETX, NAPSA, OR4F15, PRKCH, HRC, ATR, OR4L1, OR5H15, SULT6B1, LMAN1, ANO10, CCT6A, POLR1F, DNMT1, TPM4, THUMPD3, CDK11A, CBX4, TTN, RFX5, TYR, CLOCK, HRNR, EHBP1L1, DUSP16, MOSMO, ABCA6, MFGE8, CHPT1, OTUD7A, NOD2, POLE3, PGM2L1, CATSPERT, MRPS6, FAM111B, TRO, AR, NIPA1, ARHGEF10L, NSD2, SNRNP200, ABCB6, FAM161B, IRF5, COL18A1, NDNF, TAF15, OR52B2, CFHR5, GRN, JMY, ITGA7, DACH1, RFC3, SUPT20H, CYP2A13, MXRA8, EAF2, USF3, C2CD5, GP1BA, PNPLA2, S100A8, TRIOBP, GSG1, LRRC17, RABL6, SNX25, TRIM51, TUBGCP6, MMUT, CLEC17A, HLA-DQA1, TMTC3, PSORS1C1, NRXN2, TCEAL6, ZNF597, PSD4, NUAK1, MSMO1, PLOD3, XDH, COIL, SLCO1B1, FSD2, RIMS2, BOC, WDR59, HELLS, AGER, TMEM132D, EIF2AK3, SBK3, STON1, GSE1, SNRK, ZC3H18, SNX19, RANBP2, BHLHE22, NUTM2G, CCL1, ACVR2A, MAZ, OSBPL1A, COBLL1, TRIO, STX5, ZNF814, C12orf60, AKR1C2, GARIN3, ZNF534, SLC38A6, ZNF274, IFIH1, AP3B1, ADAMTS20, RPGR, INTS2, CDH1, KRIT1, CNGA1, CCDC136, ASPN, PPM1F, PDE6A, USP32, ZDHHC14, ATXN7, POLD3, HDAC5, TMEM130, FREY1, KANSL1L, ODF1, ZCCHC4, MARCHF10, SMARCA2, PTPN13, LPAR6, C11orf87, USP6, OVGP1, KPRP, DLEC1, PILRB, APIP, MSH3, SLC38A10, VEZT, NF2, KRTAP4-9, GLYR1, SHCBP1L, CDH11, KRTAP4-3, NBPF10, PCNX4, OR51E2, CUL4B, TOP2A, TDRD5, AFF3, PDE1C, AAAS, PHF21A, AGAP3, PHYHD1, PHACTR4, GRIK3, LPO, ITGA3, NBEA, CEP152, UPP2, SPANXN2, MAP1S, IL32, PDS5B, FLYWCH2, ARHGAP5, CELSR2, XYLT2, FSIP1, HBP1, BBS5, ENTPD4, HTR3C, RGS12, HCN1, ANKRD35, FXR2, BRWD1, CLK3, MAN2B1, TRPM6, SKOR1, CNOT1, ATP12A, CYB5R2, BBX, CCDC33, POMZP3, SKA3, NT5C1A, DDX46, ZNF681, PRR11, PIK3C2B, OR2T29, OCA2, STAP1, THAP5, NCKAP1L, AGPAT1, ZNF492, RPL14, MNS1, CHST10, ELF3, DIAPH1, AHR, KRTAP19-1, DCHS1, RAD51AP2, ANP32A, OR52N5, KMT2C, LRP1B, SSH3, SVOPL, PKIA, KIAA1755, NOTCH1, LILRB2, MEDAG, ENO4, HACL1, RB1, TSGA10, PALM3, CELF3, RICTOR, WASHC5, ARFGAP2, ABCA12, MICAL2, TMEM229A, MYO18B, CCDC178, LOXL2, STAT5A, OR10Z1, C1QTNF5, TAF1L, TFEB, TMEM37, GAGE2D, WNT8A, ATAD5, MADCAM1, TSBP1, MICALL2, RIT2, BMAL1, RARS2, MARCKS, CNTLN, CNTNAP1, FMN2, USP16, PLK1, GOLIM4, NFE2L3, CARD9, BTAF1, CAPN14, ZNF358, SLCO6A1, APOB, BRD10, MLH3, FOXD4, ZC3H11A, KRTAP9-1, USP14, NR1H3, TSC22D4, PTPN12, CDH24, GATM, IRF2BPL, MPRIP, SFRP5, NLRP9, TANC2, SMAP1, CHD2, RUNX1, GTF3C3, NDRG1, ADAMTS7, HEMGN, PPFIA2, PALLD, ADGRF1, BARD1, TCFL5, PKP2, NUP88, KIF1C, FOXC1, ZNF430, SEL1L2, TNKS2, SCN10A, GJC3, ITIH4, ZBTB21, NOTCH4, NANOS1, EP300, FRG2C, AGPAT2, CDK4, ZFAND4, PBXIP1, NUTM2A, WDFY4, TDG, LSS, SMC6, SPTBN5, USP35, RBL2, SNX17, HTT, DNAJB7, CXXC5, KIF5C, DDR1, SHANK1, CYP4A22, SRFBP1, TTC9, ADAMTS3, SYNJ2, ZNFX1, ABCA7, KCNG2, ATAD2B, TM9SF1, NBPF12, NDUFC2-KCTD14, TAF1B, RPL10A, PGBD4, DAZAP1, SELENOI, PUS7L, CD5, RBM43, STXBP6, PCDHB13, SHANK3, SAFB2, FAM135A, HAND2, SLC24A2, BCL10, CCDC102A, KRT10, ZRSR2, ZNF557, UGT8, GLRX2, VSIR, CCDC7, TTLL11, CACNA1B, DCC, CSF3R, CAPN12, CD9, OGDH, DOCK3, NADK, CDHR5, BMP15, ASCC3, FBLN1, PHF23, SOBP, P2RY11, LRP2, INO80, PRRX1, LTN1, SETD3, CEL, SERPINB10, PRSS36, RDH13, RPRD2, FIRRM, EPS8L2, BHMT2, RPS23, ATP13A3, TVP23A, MUC2, CDH6, RAD50, ADCY4, CDH10, TMEM196, CRTC1, SMC4, NRG3, ADH7, CPD, ATP8B1, CAPN15, MATN3, H3-4, BAIAP2L2, GBX2, TANC1, ZSWIM6, CRACD, TUBGCP4, SAXO2, SIGLEC8, GOLGA2, TRPS1, RIBC2, DPP9, PLEKHA6, NTF3, DUSP7, SEC31A, SLC16A12, ZHX1, APOBR, ESRP1, MCC, PPP2R5D, FMO2, IPO5, TBP, KIF18B, RBM6, OR7E24, HAVCR1, ZAN, LATS1, DYNC2I1, TGFB3, TTC29, CEP20, NFAT5, PLK3, NXPH1, LAMC3, FLNB, SLC4A3, HCN2, ZNF727, UVRAG, MCHR2, CDC42EP1, FRG1, RABGAP1, ATP8B3, CNIH1, EHMT1, SEC24D, PRRT2, HIVEP1, NBPF11, LARP1, NT5M, SLC16A1, ADSS1, YTHDC1, TXLNG, AIM2, LMTK3, KAT6A, BNIP5, SLC60A2, OR4K5, COL6A6, TP53, ECT2L, GPRC6A, SSRP1, PABPC4, TMPRSS13, CSGALNACT1, ZCWPW2, KIR2DS4, MCPH1, FGF2, HABP4, TMEM144, WIPF3, COL22A1, MYH8, ZSCAN1, MDGA2, EIF2AK4, SWT1, ARHGAP22, GART, TRNAU1AP, EPHA2, CPLANE1, GREB1L, EIF4G1, ATP13A4, VPS35L, INF2, SLC16A4, ZC3H6, ATAD2, POTED, BCAP29, HDLBP, USP8, ZNF106, MASP1, SPAG17, CCM2L, TUBE1, ACACB, ZBTB24, VWF, OR11G2, ZNF567, DEPDC1B, OBP2B, ITGA6, BIRC2, FRAS1, L3MBTL4, PYGL, IQSEC2, PCDHGA4, ZNF579, PRR5, SLAMF1, MUC6, GOLGA6L10, PANX2, PPP1R3F, NOL4L, SHANK2, ASB11, POMGNT1, OR6T1, SLC35D4, KSR1, RABGAP1L, MIER2, EGR2, GUF1, VSIG10, OPRD1, ARAF, MYL1, PTP4A3, CCDC175, AFDN, FBXL19, BRCA2, ANKRD20A1, ZNF236, ADAM22, MASP2, TPRN, WRAP53, CFTR, ATN1, JMJD1C, EPDR1, CELA1, NLK, GLI3, CHRNE, USP36, ADM2, PCARE, MORN1, NEK2, ADGRL1, ALLC, CASKIN2, HOXD1, ZIC5, CNPPD1, YIF1A, ZNF486, PRDM6, BRME1, HSDL2, ZMYM4, NQO2, PHRF1, PCGF3, OTOP1, FAM181B, LPCAT3, TSPOAP1, UROC1, FERD3L, SLC20A1, EZH2, FAM149B1, GPRIN1, MDFI, CARD11, OR2Y1, AK9, ELOA, TLR10, SMPD4, FAM25C, PROX1, GRM7, TPR, FOXP2, PTPN21, CCSAP, FRMD4B, ZNF474, ALDH2, RNF213, VDAC1, SLC2A8, HRCT1, GIT1, TNK2, MYT1, KRTAP9-8, SPATA31A3, EPHA6, CUX2, CDKN2A, FBLN2, DNAJC28, RGL2, ABCA10, USO1, OR6C76, SPATA31H1, CSMD2, TRIM26, UBR5, COPS2, PKHD1, RBL1, OR1C1, PRKCSH, GCNT3, HNRNPL, ANKRD31, NIPA2, CCDC18, FGF22, TVP23C-CDRT4, NBEAL1, PPAT, ZMYM1, MKRN1, GTF2F1, HMMR, BTN2A1, TMEM62, FOXE1, WASL, CHST4, PRAG1, PRKDC, CFHR3, MRC2, CHLSN, ARFGEF1, AGTR2, LNP1, SYTL2, ZNF527, RBM27, SLC9A4, NAA15, CACNA1H, CLK2, ZNF292, COL20A1, ANKRD36, TICRR, ENTREP1, VCAM1, FNIP1, PLCB2, THBS2, ZDBF2, SLC10A6, NPM2, FIGN, ARV1, PAX1, HECTD1, ZNF878, CREBZF, ZNF729, PRELP, METTL21C, POMT1, NEK4, FANCA, NUFIP1, INPP5D, SVIL, ALPK1, NCOA6, SOX7, ADNP, HNF4G, LPA, SPAG9, UPF3A, ZNF318, SCN3A, RUNX3, TM6SF1, BDP1, CAMK2B, GPER1, FMO4, GPR50, ASH1L, KNTC1, UBE4B, ADAM19, SHROOM4, MAP3K13, DENND3, SRCAP, ZNF341, CECR2, KMO, RALGAPA1, LAMA5, LILRA3, BICRA, C19orf44, MRPS30, CENPE, SLCO1C1, PSME4, EPHB6, SMC3, PHOX2A, TDRD6, MUC17, KNOP1, SLC17A5, CHSY3, TOPAZ1, TRNT1, NPC1L1, LMF2, ULK2, EVC, MAML2, GPR150, KRTAP10-6, SHC1, TMPRSS6, KBTBD6, EYS, FNDC3B, SPATA31A6, KIAA1549, SLC35G2, LRIG3, DDX17, KIF24, NMD3, ACOT8, APOH, KLF17, PRX, RPTN, ANP32E, EIF2B2, ADAMTS16, RNF34, ZNF479, AGAP4, RAVER1, ELAC2, COL7A1, SP140, ADAMTSL4, SIN3B, ZNF90, RIMS1, TEPSIN, BRSK1, UBAC1, C12orf43, POLI, FMNL2, ANK3, ATXN1, JPH3, SREK1IP1, DDX55, GRIN2B, RIF1, NHSL1, LAMB4, ARMC8, IL17RB, TTK, PLS3, SLTM, FCHO1, MEGF11, PDZD7, YAP1, GGN, H6PD, CELSR1, FERMT3, USP40, NBN, SLC6A19, C8orf44-SGK3, PAPLN, STIM2, ACSM5, RYR3, PPM1E, PTCHD3, MYRF, INHA, SETDB2, FRYL, LRCH4, SPEN, OR10Q1, CDH9, CYSRT1, DCP1B, TEAD2, GPM6A, EFNA2, GPR37, PIGO, OR9Q1, RIMBP3, PRR12, RELL2, HLA-C, SALL2, LCORL, SLITRK4, HSD17B8, FBXW7, VIRMA, SKIC2, XPOT, SLC45A3, SPTBN4, NRG2, SENP7, DOCK4, PRR13, BAIAP2L1, TBL2, E2F3, DYNC1I2, TOP1MT, WASF2, DMKN, HOMER2, OR2A25, KRTAP10-4, KIAA0586, TMEM60, NR4A2, FKBP10, EPN2, MAP2K7, ABCA8, ALMS1, GINS1, MESP2, TOP2B, SART1, C5, POLR2B, OTOGL, ARHGAP1, TSSK1B, KRTAP10-7, RTN3, DNAH5, ADSS2, RANBP6, RBBP8, IQCN, RNF39, CTNNA2, WASF3, NRXN1, NOPCHAP1, FBXO11, EML5, BSN, NAB2, UNC13C, SPOUT1, MIDEAS, TMEM171, SYCP1, KRTAP25-1, DYTN, LRP8, SMCO2, RESP18, COG5, MICAL3, ADCY5, VEZF1, SIAH3, PDE4DIP, ARID3A, CHGB, ABTB2, SH3TC1, SCAPER, SLC11A1, NOP14, SPATA31D1, ZNF540, BTF3, B3GNT5, DAB2IP, KCNN3, GPR156, RDX, CORIN, FBF1, KRTAP5-11, MAP3K4, PRSS3, TAS2R10, TPO, ANKRD18A, HECTD4, ARHGAP45, ATXN7L1, FLG, TMCC1, CEP162, HELZ2, AMOTL2, HFM1, SPAG8, EPAS1, SH3PXD2B, STAT2, ELL2, POLG, INTS1, ARAP1, PVRIG, TMA16, ACSM6, PHF19, ROBO1, C6, WNK1, TDRP, H2AC21, SRP19, RBPJ, CTNNBL1, FAM47C, RESF1, MXRA5, PRDM15, DDX27, MINAR1, SLC27A3, PHF20L1, ZNF275, USP4, FGG, KCNJ9, TCF7L2, NANS, GIGYF1, TGFBR2, DHTKD1, ANKRD26, PPRC1, DTHD1, CFAP298, ITPR2, AGA, SASH1, MYO15A, MAFA, KRTAP12-1, DGKB, PARP14, WASHC2C, TTI1, CD248, FAM185A, KSR2, DMXL1, PREX2, PER1, BMP2K, ASCL1, C9orf72, BACE2, MFAP3, PAOX, MORC3, GABRB1, MFRP, USP38, VCF2, WDR49, GRB14, CHD9, AFAP1, HPS6, CREBBP, OR2W3, TNRC6C, KCNK17, SLC9A2, SUCO, ANXA10, USH2A, FHOD3, NAT14, AGAP5, ASPM, RFX7, MEIOB, CREB1, RNF217, BAG6, COG2, CCDC183, MUC5B, ITSN2, DNAH12, ABCC5, ZBTB46, TNFRSF10B, CD209, QSER1, RBBP6, CSPP1, MARCKSL1, KAT6B, ZBTB7C, NLRC5, POTEG, THAP11, KCNQ4, SPATA31G1, LRRIQ3, ARSD, EFCAB13, RANBP3, ZDHHC8, EIF3E, GLI1, TSHZ2, SKIDA1, TRDN, TMIE, SIRPA, PEAR1, SLC71A1, HESX1, SGO2, TAS2R14, CPSF2, NANOGNB, SLC44A3, ZNF653, ZNF570, SASS6, ENTPD1, MAGI3, NUP93, ZBTB39, ADORA1, MSLN, KDM6B, RADIL, PSMD1, MLLT6, ENAH, TMPRSS5, MLXIPL, MEGF9, MRPL2, ZNF3, DOK1, C11orf91, MUC4, KRT27, SLC22A1, ZNF488, SPG11, RTKN2, AADAC, PTPRG, MORC1, ZNF791, ANKS1A, FBXO3, CYB5R4, VAT1, ZMYM2, FAM171B, RCL1, SEH1L, RAB9B, TRIM33, CCR5, HAPLN3, HAUS3, CCNE2, ADCY10, PPP2R3C, HOXD3, KCNC1, ZFR, TMBIM4
Column: ncomms4830-s11.xls-S10-Cell_line_indels-Unnamed_2
Caption: Supplementary Data 10Protein-altering indels in cell lines

Paper: PMC4024760 (part 2 of 2)
